Source: Rummagene, which extracts columns of genes from supplementary tables. Genes are given as human symbols even where the study used another organism, and not in the table's order.

Genes (9): FASN, SREBF1, HSPA5, DGAT2, GAPDH, DGAT1, ACTB, EIF2AK3, CPT1A
Column: metabolites-12-01071.nxml--Gene
Caption: [14,15] or were designed using Applied Biosystems Primer Express software, and are shown in **Table 1**  Sequences of primers used for real-time PCR amplificationACTBGAPDHDGAT1DGAT2SREBF1CPT1AFASNGRP78PERKNF-κBTNF-α

Paper: PMC9698477
